Paper: PMC5363712
Source: Rummagene, which extracts columns of genes from supplementary tables. Genes are given as human symbols even where the study used another organism, and not in the table's order.

Column: mol.116.106013.nxml--Target_Gene
Caption: design specific primers for each gene. Sequences of the gene-specific primers are listed in **Table 1**  Primer sequences for real-time polymerase chain reactionL19GAPDHCCL2CCL5COX-2IL-6IL-8SOD2
Genes (6): CCL2 CCL5 GAPDH IL6 PTGS2 SOD2
